Paper: PMC11550462 (part 2 of 3)
Source: Rummagene, which extracts columns of genes from supplementary tables. Genes are given as human symbols even where the study used another organism, and not in the table's order.

Column: 41598_2024_78580_MOESM2_ESM.xlsx-Sheet1-GeneName
Genes (2371): FOXC1, EFEMP1, ANKRD29, GGH, JAZF1, PTP4A3, RIN1, GCLC, PGAP4, RAMP1, TLR4, SLC29A3, NAP1L1, GAB3, EFNB1, WDR90, NAP1L3, MEIS2, RSAD2, LMO2, TRMO, CCNB3, ERCC6L, E2F2, ENDOG, JPT1, GPR84, BPGM, OAS2, PLEKHG1, ARHGAP27, CDCA2, LRRC1, MTSS1, NDST1, CKAP5, PHF20L1, INKA2, LITAF, BCKDHB, AMIGO1, LDOC1, PPP1R16B, BMX, WNT5A, MAPDA, EFNA1, ALDH1A1, RPS3A, MCM7, PRPH, ICAM2, MAP10, GLUL, ACOT7, GLYR1, ALPL, ITGA4, OAF, TMEM143, SH3BP4, BDH1, GFPT2, FABP4, FJX1, PPFIA4, TNFRSF12A, CALCRL, SNX32, MINDY3, SLC2A4, UBE2D1, MTFR2, CEACAM16, PHLDA1, APBB2, FAXC, BBOX1, EXO1, PPP1R14B, NUAK1, YJU2, ERAP2, ZC3H12C, CCSAP, PCDH1, ENTPD3, ESR1, CAMSAP3, MT1A, TPCN1, ADAM10, UNC13B, SLC25A43, GBGT1, WDR4, HYAL1, VWF, ITPK1, DUSP8, AMMECR1, MIGA1, MAP2, ACSS2, SIAH1, ABLIM3, EIF3D, UCHL3, RDH11, AP1S2, PRRG4, ARCN1, TRMT2B, PHLDA2, DNAJC19, DSC3, ACSL1, ZFHX3, WDR6, LYRM1, MARCHF2, DOCK5, GNA14, HSPA8, C5, TLE1, TNFSF9, HSD11B1, PGM5, AUH, RCOR2, WDR54, CMKLR1, ANLN, PHACTR3, CHRDL1, ACAD11, FARS2, UBTF, RERG, SFPQ, PCDHGB4, SDF2L1, SCG5, UPF3A, SLC25A34, CNTN1, UHRF1, ANXA1, PRELID3A, KIFC2, PARP16, CFAP69, TAGAP, EMC6, CPT1A, PRSS22, IFITM10, RARRES1, FST, SRSF1, BOC, CCBE1, ASB1, FADD, LTBP2, FSCN2, SYTL1, CDC20, DLG3, SUV39H1, MX2, GPRASP1, NSD2, PM20D2, CLCF1, ZDHHC23, ECRG4, FLRT3, CCP110, CDC14A, NAPRT, AP5B1, NCEH1, PTPRC, MPI, GK5, CHI3L1, NANOS1, EPSTI1, TMEM54, GLIPR1, KDM7A, SMYD5, ELN, ITPR2, ADHFE1, ANO1, EHD4, IKZF1, GBX2, FERMT3, PCSK7, MRPL40, ACAT2, NTM, CYB5B, SLC9A7, NLRC5, NTMT2, SHC3, E2F8, MYO19, ADM, HSPBP1, TMEM158, CPPED1, CSGALNACT1, GASK1A, ZNF354A, SLC6A9, GIN1, WDR19, MMS19, ACTG1, CREB5, KDR, SPRED3, SERPINB8, TRAIP, TLE3, EPHX2, FGFR4, TCIM, PLVAP, LHFPL6, RNF125, MCM6, SERTAD4, FRK, HERC6, GALNT1, L1CAM, PRDM1, EPS8, TLE2, RCAN3, NCKIPSD, MX1, RAP2C, RORC, SYNGR2, FABP5, NASP, NEDD1, EIF4A2, MRC1, CAP2, PPM1J, TUFT1, SCARB1, MGST1, CEMIP2, DHDH, DNAH3, PKMYT1, TPD52L1, OSBPL5, VIT, ING5, G0S2, CRY2, DNAJC24, LINGO1, RECQL4, CLN6, CD93, ACTR1A, NT5C3B, RUNX1, HAP1, CHMP4C, GOLGA3, NFIB, RWDD3, TLNRD1, TM6SF2, GUCY1B1, HSPH1, ZNF514, CMYA5, SCN2B, RNF150, SLC5A6, UBTD2, RHOQ, SLC30A1, CMTM3, MIS18BP1, GSDME, LIPG, SNAP91, CACNB1, DRC8, VMP1, PLK1, NOX4, FAM53B, CDH2, EVA1A, RHCG, GGACT, SLC43A2, ADGRG6, ARHGEF25, GTSE1, CHD7, OLFM1, FHIP1A, GDI1, ROBO4, SYN1, ALS2CL, SYT2, CELF5, PCDH19, CYBRD1, BRSK1, SNN, NID2, KLHL13, ZBTB12, TP53I13, MT2A, PTPRM, NOS3, LOX, CENPL, KIF24, CYTIP, FBLN5, COQ10A, ZBTB39, RGCC, RAD1, PDE7A, PRR5, EIF4B, CCR1, CHN2, SLC11A1, CPXM1, ABCG1, PCDH17, NETO2, PLEK2, TP53INP2, NPTXR, DIP2B, SRSF7, DDB2, CDKN3, GAL3ST4, HPDL, SEPTIN5, ZFHX4, ANXA2, ITPR3, RPF2, TMEM139, POR, MATCAP1, TRMT11, VGF, C1QL1, WWP2, ZRANB2, SUCO, GFPT1, ZNF684, ELMO3, CHKB, BGN, ABCF2, NCAPG, ADAM9, AP1S3, FRMD8, COL11A2, CHAC1, IGDCC4, WLS, TPT1, ADAM11, HCK, RANGAP1, MANSC4, CCNB1, TMCO2, FAM131A, IRAG1, BAG2, NCKAP1L, BCAS1, BARX2, CCNJ, IFT57, PLEKHF1, CIART, STK39, SERPINB7, VEZT, LRRC15, GPSM3, MS4A7, TNFSF18, FBXO9, CALHM5, GPC3, IRAK3, ID3, ARL8A, KAT6B, ABCA5, SERPINB5, KCNN4, KBTBD6, ARHGEF3, PLEKHG5, SRP68, PORCN, GPR137B, DPP9, GDF6, COXFA4L2, GRK6, GBA1, KCNMB4, NPL, ECT2, C4orf46, TCF19, EGFLAM, C1orf116, KAT8, CA5B, THEM6, CDYL2, PAQR4, FHL2, RPL30, SCAND1, PHF11, EFNB2, SLC1A2, FOSL2, MCRS1, SERINC2, SLC16A11, SETD4, TSPOAP1, ACAP3, PRRT4, PEBP4, VEGFC, COL1A2, GNB5, OPA3, BMP7, CSF2RB, ACVR2B, LIFR, C16orf46, NKX3-2, SSMEM1, EML4, NDC80, ARL4C, SATB2, SPIRE2, TMEM144, TOP2A, TAF1D, GGCX, WSB1, DTL, HRH1, RRS1, NEMP1, UBASH3B, SHISA8, EPDR1, FAM111B, SLC20A1, CDON, HCFC1R1, TGFBI, TUSC1, GYPC, HR, AGAP1, ADRB1, RANBP17, HES1, CXCL12, CREB3L1, COCH, EMCN, SSBP3, DACH1, DERL3, ME1, CGREF1, SACK1F, RAP1GAP, PPM1L, CIAO3, PDGFB, EREG, IQCB1, CDC23, CREBZF, RAD51D, RGL1, NDUFAF2, TLE5, CTRC, LRRC32, SDC1, ZBTB10, TPRG1, SIX2, CRYZ, ISG15, ARHGAP31, RRP7A, TUT1, F13A1, PMM1, KCNS1, PARVB, NACC1, MMP19, NOL6, RASSF1, ASAP3, TBX5, DNASE1L3, DHX58, FAT4, WDR17, FSTL3, ISLR, ETV1, JPH4, SPRED2, HOXB7, ZC3H6, FEN1, POLR3E, ELOVL2, RHPN2, CPAMD8, RAB23, ZNF175, RPP25, KCTD12, BCLAF1, BBS2, CA12, RPL9, FZD5, FBLN1, DYNC1LI1, MCAM, CD53, CCL11, KLRG2, PCDH18, ENTPD5, FOSB, BCO2, L3MBTL2, ZBP1, EXOSC5, GPR63, DMD, SPTLC3, MASP1, ACBD3, ADAMTS7, TMEM201, CGNL1, C1orf174, C19orf38, ALDH5A1, KIF26B, TICRR, HS3ST6, HSD17B13, PLPP1, SAMD4A, SOX8, XPOT, NOD2, PAQR7, RAPGEFL1, C1RL, TCAP, NOL9, CLMP, CERS6, MSX1, DUSP15, PSMB8, PRRX1, DDX5, ATP6V0A2, GASK1B, IL20RB, MYLK, GPX8, AKR1B1, GINS3, EIF3E, TOE1, CCDC107, IGFBP7, METTL17, JPH1, LPL, PRRX2, S100A14, NPNT, RPL37, ZC3HAV1L, CD74, DHX35, NOC4L, LIN7A, CCDC86, PPP1R14A, PROCA1, FGFR3, STARD10, RTN4RL2, CA9, ZNF630, HERC5, ITPRIP, ARHGEF11, ALDH16A1, EPYC, SCX, ZNF790, MYCT1, REXO4, CACYBP, TFR2, CCR5, ARMC5, EFS, TCEAL9, ELOVL6, LIF, SEMA3C, DCLK2, PTPRR, PSAT1, TBC1D16, PLCD1, SHROOM1, HASPIN, SLC1A1, DDX39A, SRGAP1, BRINP1, ZNF70, SEPTIN11, SPIN3, GPC4, ARHGAP30, AFF2, LCP1, PTGDR2, INHBA, SORT1, NRROS, RPS27, MESP1, FAM117B, FAIM2, ERN1, EPS8L2, TWIST2, SMIM5, FEZ1, TOP3B, AHRR, BRD1, POLE2, TYROBP, BARX1, NCLN, NCBP1, ADAMTSL2, SRSF2, TIGAR, PTPRG, TECPR1, GADD45B, MVK, CCND2, DEXI, CEBPD, SLC25A25, LEF1, RAP1GAP2, TBC1D30, MISP, LRCH2, MESP2, SLC37A1, PIP4P2, MASP2, EEF1D, FBXW8, CHFR, C3orf18, LSP1, POLM, ODF2L, ZNF827, HSPA4L, TEAD4, GLDN, LMO7, INPP5D, TMEM204, SNX9, GPR75, CDT1, RCSD1, LMOD1, PLPP7, PYROXD2, TSKU, SMARCA1, PROM2, SYK, TPX2, MCM3, TMEM269, DEUP1, RPS19, RHBDL2, PIM1, BOP1, HMGCS1, STC2, BTBD16, SFXN3, ATP1B2, PBK, RPUSD4, SLC17A7, MMAB, ARHGAP1, ARMCX2, TTC27, NR1D1, FMOD, IPO13, SIPA1L1, PRELP, PDE4C, PANK1, PDGFRL, SQLE, CAD, SMARCA4, CXCR4, DGKH, NES, KDELR2, RPS29, CHADL, FCMR, CHAF1A, PCBP2, ZNF697, STK26, INTS7, YEATS4, LSM14B, HSPB8, MON1A, CEP43, CLDN19, ZNF2, NGF, LAMB1, GPRASP2, CCL14, CCDC160, DPP3, AKAP19, NUDT16, SMPDL3B, CYP2S1, ANKRD42, SLC25A40, ZNF385C, TRDMT1, PIMREG, SERTAD2, DNM1, TAX1BP3, PLCD3, MRPS6, PSPC1, PIK3R5, STX1B, GGA2, ANKRD50, ALS2, CALD1, MST1R, EPB41, PXMP4, VRK1, ANKRD46, ATP2A3, EPHB1, PDLIM4, ENKUR, HIF1AN, COL16A1, VTN, NKG7, LSAMP, SLC60A2, P2RY2, ABTB2, PNPT1, MATN2, NDC1, RAB3A, PTPN5, ZBTB3, MFNG, DNAJC16, S1PR5, CENPF, PCYT2, PCLAF, LHFPL2, DAB1, MAT2A, KCNQ5, HIF3A, SORBS2, TRIM26, FARP1, UMODL1, FBXO39, PDLIM3, FLRT2, PRKD2, SPRY4, THY1, CEP89, SYNGR1, PLCL1, EBF3, TMEM150C, USP18, KBTBD11, SLC4A3, TIFA, ALDH1A3, PTHLH, VMA22, TMED5, RNASEL, CDH11, CKS2, SHISA3, CKAP2L, TRARG1, MARCO, SRPX, YES1, MYEF2, CCDC3, SARDH, UNC119, LIMK2, LCLAT1, CCNE2, TP53RK, DBI, NEO1, NOVA1, MEAK7, EPHA2, SVIP, FUS, TSNAX, MAB21L2, TSR1, C11orf52, PER1, CRYBG1, ATP4A, RHBDL1, LAMB2, SLC67A1, CENPA, NOP53, TARS3, SEMA6B, FAM184A, ZFP36L2, EIF4A1, HACD4, APRT, ATG16L2, SLC8B1, ADAMTS1, TMEM74, SFMBT1, ANKS6, PXYLP1, PRIMA1, NDNF, NYAP1, MCOLN3, SMARCD3, COL12A1, RABIF, LRIG3, MMP15, EBP, BEND3, TEF, GALNT18, CDC42EP5, MTTP, WDR62, ODAD3, BRAF, CBLN3, RMND5A, VIRMA, RAB19, EIF3L, GNG2, TK1, MEF2C, DOCK10, PMF1, SMAD6, MAFB, COX4I2, FGF11, GPI, SSC5D, RASIP1, RAPGEF3, KIF12, KARS1, GINM1, TYSND1, FAM162B, MCTP1, TMEM106A, NUDT12, PUSL1, MTCP1, RARRES2, RPS27A, ERBB2, MYOZ3, ZNF567, ABRAXAS1, LRRN3, KCTD21, PRKAG2, TRIL, ORAI1, MTERF3, MSX2, DGAT2, RCC2, ESAM, HOXB2, RAMP2, CALM3, DHX9, EPHA1, FGD4, EXTL1, EXOC6, C1orf53, MRPL58, DBN1, SMURF1, FMO4, EIPR1, XG, ANAPC4, ADAMTS5, CPQ, MAGED1, TIAM1, STEAP1, MAPK8, FOXM1, NAP1L2, NRIP3, CENPO, ATRNL1, LGALSL, IFI44, WIPF1, CLK1, CACNA2D1, AURKB, TCAF1, OSTM1, HMGCLL1, ENGASE, SLC44A1, IKBKE, CPN1, SLC12A5, SYNJ2, WDR37, KCNH2, DYNLT4, PPP1R14C, PFKFB2, SLC2A8, MAB21L3, DCPS, AIF1, DOK6, PRXL2B, SH3YL1, FHOD1, FADS2, POP7, RBP5, PRTG, PTGES, PRKCH, GPR34, RRP12, SPX, BAZ1A, DDX54, DUSP2, TMEM185B, ARHGEF7, CEP95, MIA3, CSDC2, ARHGEF5, RASSF5, SNX25, ZW10, ADGRB2, NAGPA, PARP11, ARHGAP42, SPICE1, DOC2B, ZNF143, GNE, EIF3H, HMGN4, LNX1, MYO1E, MTMR14, DBNDD2, ZNF385B, CENPH, WSCD1, TMC8, UBE2C, EPHX1, CEMIP, MATN3, NUCB1, P4HA2, PRMT9, COL11A1, NDUFA6, RAB32, CYBB, CHST15, NPTX2, TEK, CHRDL2, TSPAN5, BCAS4, AEBP1, GPC2, P3H1, VWA7, B3GLCT, CCDC190, TBC1D1, GCC1, LRFN3, OSBPL3, DDIT3, OPLAH, SYNDIG1, ADAM2, THAP5, LMNB2, ANGPTL1, LGR5, NABP1, LETM1, YBX2, ANKRD13B, NCF2, DEAF1, MAGEL2, TUBA8, PRPF40B, ZDHHC14, SLC16A8, MASTL, CNPY4, SUGP2, KCTD16, SKAP2, CLCA1, SLC1A4, EEF1G, CENPU, AHDC1, CCDC184, GLT8D1, IL17RA, MISO1, TSLIG3C, ATAD5, B3GNT7, NT5E, PTGS2, ATP10A, SNX19, SH3GL3, NEIL3, CHN1, STEAP2, BRMS1, EBF4, IQANK1, TWNK, HOMER1, CXorf38, HPSE2, SLC38A5, ENPEP, KAT2A, LRRC31, METTL1, RIIAD1, TPK1, SELENOI, PRPS1L1, IFIT1, ARG1, TGFB2, EVI2B, KIF11, SUSD5, PLCB3, CABP7, NT5C2, KDELR3, SAMD11, B3GAT3, GPM6A, SIRT4, BAK1, TNFSF11, KLHDC10, SPSB4, IL17RD, TOX2, STXBP2, ACSL5, TMEM263, OBSL1, RARA, TNFSF15, FAM177A1, USO1, BKGD, SMC2, CLDN4, DKK3, YPEL5, TRIM9, HES2, TMEM132A, PON2, PLK3, CADM3, CHDH, CRACDL, TYRO3, RPUSD2, SLC7A11, DKKL1, KLHL18, MT-ATP8, E2F7, RPUSD3, C5AR1, HMMR, RCCD1, PPP1R3D, ADGRB1, SLCO4A1, ADGRA2, LDHD, FAHD1, TLE4, HEMK1, CDCA7, ABCB8, SLC35C1, CCNG1, ITGB4, TBX15, CXCL2, CFL1, RTN4R, ICA1, PUS1, S1PR3, RPL17-C18orf32, DDX11, SNX20, CYCS, LEMD2, PDE1C, TBX4, MEOX1, POU2AF3, ZIC2, PMEPA1, LTA4H, PTGS1, HGF, MECP2, HOXD13, ESM1, ABCB9, FADS1, CTPS1, ERRFI1, HELQ, CTNNBIP1, GORASP1, S100A1, C2CD4D, ZNHIT6, CMTM5, DYNC1I1, OCIAD2, KLC4, STK17B, FLNB, PRKCZ, GIMAP7, PCDHGA3, SCLY, CDPF1, TOPAZ1, SOX6, SIAE, GLYCTK, GPER1, SOD3, SLC46A3, CD44, CAPN6, ITGA9, TNFAIP6, BNC2, NCAPH, KIAA2012, MAOB, DPYSL3, LHX9, LSMEM1, UBE2QL1, RBPMS, SELENOH, SLC16A9, SNAP29, RSPO3, GALNT5, NT5DC3, GDE1, HOMER2, CYP27A1, CIDEA, BCAR3, FBXO2, TRIB2, CBR3, DOCK9, IFI44L, ARHGEF9, FAM120C, ITM2A, C12orf75, AMIGO2, TTF2, INTS1, TGDS, ACSL3, SHFL, SOCS4, GPRASP3, PTPRZ1, CACNA1A, ARSI, SEC24A, CYP46A1, ENDOV, SLC38A6, TTC39B, ZSWIM5, RNF39, KRT13, PRKD1, MEX3A, TMEM107, ADI1, COL7A1, CEP15, FHL5, KCNIP3, RRP1, USPL1, TMEM102, LBH, CMKLR2, TMEM120A, CCDC186, NGFR, CHPT1, TBC1D15, ZNF527, TIPE3, RYR2, NOP14, PECAM1, BCL2L14, PGP, SEMA3F, MTMR11, CHTF18, USP14, IGSF3, FBXO44, PGS1, PTPN22, TMEM151A, WNT11, HMGCR, TFB2M, RPL23, CMPK2, COX10, USP2, RESF1, DCBLD1, FN3K, ERLEC1, SLCO2B1, ZWINT, ULK3, ACSM3, DMXL2, ORC1, TRIM7, PPL, CCDC18, C8orf34, RNPEP, MATCAP2, KITLG, CD34, SH2B2, OCEL1, PAPLN, NDRG2, ZNF483, ISM1, RARB, MPP2, CRIM1, DNAAF10, ARMH4, PKDREJ, MMP12, RBM38, CECR2, DIDO1, CST7, CELSR1, DGCR8, MAPRE3, DDIT4, CHCHD10, NDUFAF4, PIM2, SPINT1, PKNOX2, MPDU1, VEGFD, DNPH1, AGT, KIFC1, SAMD14, CASKIN1, GNA15, GPD1L, CD48, MMAA, LYN, KMT5C, SERTAD1, LOXL3, AFAP1, HHIPL1, PDIA5, ASF1B, ZBTB7C, PLAG1, TTYH3, HNMT, SEMA3A, ATP8B3, PDE3A, RNF145, ATL1, FXR1, MTURN, SNAI2, GPR157, TCTN2, NEBL, DNER, LMF1, NECTIN3, PIP5K1C, ABCC3, RAB3B, SPATA6, SEPTIN3, ADIRF, ANKRD10, RHPN1, ZDHHC2, DEPDC1, OSBPL6, POFUT2, BRSK2, MNS1, IGSF8, GPA33, SRPX2, ABHD1, SIRAL1, EEF2, NECTIN1, LIMA1, LBR, PDGFC, SIX1, FAM222A, HHEX, FKRP, DLL1, SLC8A3, NUF2, GSC, CNTN3, P4HA3, SYNPO2L, SYCP2, ESPL1, GJC1, ZNF185, BTN1A1, ACIN1, COL27A1, LNPEP, ETV4, TLX1, RERE, SPC25, AMPH, C19orf81, PDE4A, USP49, ING2, SAMD9, SC5D, CAVIN2, LUZP1, MYBPHL, BCL6B, DNAI7, AMN1, RBFOX2, CRPPA, HGH1, CERS4, IGFBP3, PAPPA, PSTPIP1, ATP11C, MSC, DIAPH3, MELK, ATF5, GPC1, SPINT2, FZD1, IL18, LOXL2, DMAP1, EFCC1, TTC39A, VSTM4, PAN2, MRPS12, RASGEF1C, ADK, CSPG5, HYCC1, GPR4, NNAT, TNFSF10, MTSS2, CDCA8, IL17RB, WWC3, IER3, USP6NL, ARFGAP3, CHAF1B, XRRA1, CHST12, COL5A1, MFSD12, CCL20, ZMYND10, FAH, CDCA3, OTUD3, ANKRD44, LDLR, RPS6KA5, CDCA5, EPB41L3, LAYN, FGF18, HSD17B12, NOTCH4, RPL6, COPS7B, ALPK3, CCNB2, NAV2, ALDOC, WNT16, GRIA4, SMPD3, HFE, NOCT, FAM43A, SLC16A3, BEX3, FBLN7, WAS, S100A4, UCHL1, MMP13, SPNS2, DPH2, KY, SLC6A17, ZNF461, SNTB1, CUBN, AMOTL1, FKBP5, RPS6KL1, ELOVL1, SSR2, INHBB, TUBB3, PPP1R12B, TAGLN, GPR20, RND2, RBM46, B3GNT3, ASB6, PEX7, F11R, SEMA3G, ENKD1, NEURL1, GPATCH4, FKBP14, ZGRF1, PTPDC1, KIAA0930, RASGRP2, APOA1, BRCA2, VIPAS39, PAWR, TMC6, ONECUT2, MYBL2, GRK3, PCDH12, PUS7, REM1, UQCC5, AKAP12, CTNNB1, BAIAP2L1, MVP, PROC, ENTREP1, DES, TNFRSF8, BEX4, DBP, ANKRD2, PPP4R3A, FXYD1, ST3GAL3, BEND7, STXBP6, FHDC1, COXFA4L3, MFHAS1, HACD2, SRRT, BMAL1, RPL32, ARHGDIB, FHIP2A, GRIK2, DLGAP5, SFMBT2, POLH, ARHGAP28, NIBAN1, TNFRSF19, SACK1H, NHSL1, HEYL, KLF5, TINAGL1, CAND2, CILP2, BHLHE41, NSMCE4A, THNSL1, ACTB, YPEL1, KDM4C, CEP78, CTNS, MAGEH1, SQSTM1, UBE2L6, SOAT1, LRRC49, GUCY1A1, ZFP36, GCAT, GRHL1, THBS2, LTF, PACSIN1, ANKRD34A, MEOX2, SPATA17, DUSP6, COL18A1, ACKR3, RPL34, OLFML2A, KIAA1755, EIF2A, DNA2, PJA1, ZNF365, TOMM34, C2, STARD4, KRT14, POMT2, RBP1, TUBB6, CLEC3A, ADPRH, SLC25A39, CCNL1, SLC39A2, RSPO2, PAX1, TTC39C, WDCP, ITGA7, MMP3, PMEL, PSRC1, ZEB2, PLEK, ZNF568, GPRC5D, CXXC5, CSF1R, SP110, ACOT13, HS3ST1, DGKB, AMOTL2, TUBGCP4, POLE, ECM1, THOP1, SLC8A1, CPZ, ABI3BP, KLHDC9, ANGPT1, KIF20A, TSPAN17, MICALL2, TIA1, KLF11, ADCY2, POC1A, MYO1D, GAR1, MMP9, LAT2, GDF11, ARL11, CCL2, CD86, MFSD2A, TMEM100, CCKAR, SYDE2, FOXP2, RECK, CEBPA, SSPN, OPRK1, RNF183, ROGDI, KCNA5, TTK, SLIT3, RHOF, XPR1, GAS2L3, SERPINH1, CRYBG3, NFKBIL1, RNF43, MME, ZNF385A, PIP4K2A, TGIF1, CRISPLD2, HECW2, G6PC3, ZDHHC21, PYCR1, PRAG1, TTC29, GRHL3, CCNJL, STC1, CLEC3B, RPGRIP1L, NUP188, LMNB1, ABCC9, SGK1, IKZF4, NKAPL, GLCCI1, BST2, FGF12, RAP2A, HES4, AP3M2, PARD3B, MRPS5, NRP2, MEGF6, SGCG, CYP1B1, PKIG, PDK4, ZNF277, ESYT1, MMS22L, RPS3, ATF3, FLVCR2, LUM, XKR8, IRGQ, RAD51AP1, CYP51A1, TRNP1, POLA2, COL10A1, CIP2A, DZIP1L, SOX18, ADAM12, RASSF2, SIAH2, DAGLB, TMEM135, PEAR1, HDAC9, P4HA1, S1PR1, INPP5A, DFFB, ESPN, ZFPM1, ALKBH5, ICAM1, FLVCR1, C2CD2, CENPN, PTCH2, SIPA1, SKA3, ARHGEF16, PIGQ, GAP43, SLC27A3, BNIP3, MLKL, KCNK6, RPS4X, CILP, SHQ1, PDGFA, WNK4, PTPRJ, STX10, PSMC3IP, RAB15, CCN5, CRISPLD1, BABAM2, CFAP210, CD248, DUOX1, LIPT2, OGFR, GPNMB, ANO5, SLAIN1, PDGFRB, MEX3B, BARD1, ACP5, MMP16, BEST1, PACC1, CCDC137, CGN, GJA1, COPG1, TCEA3, AGMO, HIF1A, GEM, PKLR, ZNF565, MT-ND6, DUSP1, EDNRB, UNC5CL, GLRX2, PPP1R10, KLF2, AK1, PDE10A, FAM13B, NAAA, NQO1, SEMA3E, TESK2, PURG, MYO1G, CPE, ARRDC4, YIPF2, COMP, MYD88, UBALD2, ADCY4, TNFAIP8, HSPB6, NAALADL1, RCC1, CDKN2D, RERGL, SLC26A11, TXNIP, TEPSIN, FAM161B, RIN2, PDSS1, PLA2G4A, PCDHB6, AFDN, ZNF227, INO80, PAM, TRIM47, PGLYRP1, NPM3, OSR2, MVB12B, BORA, F7, CTF1, PTER, ALDH4A1, RPL8, PEG10, ACAN, MYO6, DENND2A, C9orf152, RPL5, RAD54L, ACSF2, CCL3L1, SPATA20, IL27RA, MVD, BTAF1, CRTAC1, DLGAP3, MARS2, PTGFR, NOS1AP, TM7SF2, ATP1B1, MICAL2, VASH1, PAICS, HCCS, PHGDH, FAM171B, NRN1, MYH14, CEP55, DACT1, CAMK2A, AIMP2, HAAO, ZNF692, ARHGAP25, ARSK, PRP4K, UTP25, RPS20, RPL22, ZNF496, NKIRAS1, PWWP2B, MCF2L2, CHST2, SPON2, TRIP13, SULF2, P2RY1, ACTC1, HNRNPM, FCER1G, TWIST1, DTX3L, THBS3, PRRC1, TRPC6, OSGIN1, NPC1, TMEM145, SLC38A7, CDH5, KLHL29, RPL10, STX11, POLQ, PPP1R1B, TTPAL, LMTK3, YLPM1, AHR, RUVBL1, ARL4A, BCORL1, FGF9, PAXIP1, TRAPPC14, CASP1, CCNF, POLR3A, C4A, CHEK1, SH3PXD2B, EZR, TGFBRAP1, TNFAIP1, ZKSCAN1, SEL1L3, AGPAT3, CDC42EP4, PIR, NR2F1, DOCK2, RASEF, GMFG, SRGN, VASH2, IL33, SMPD2, ZNF346, TBX20, TMEM220, HSF2, CDCP1, PLCE1, RNF152, SOX4, SERPINB11, PIGW, NPY1R, POLR3G, ACO1, LHX6, CACNA1I, SIRT7, SAT2, GLS, TNFRSF13C, MEMO1, IRX1, BHLHA15, DCLK3, ZPBP2, TM4SF5, KCNK12, GFAP, RNF182, URB1, THOC1, IP6K2, A4GALT, FAM167B, MAP2K6, TMEM200C, C1QTNF8, EIF2AK2, TMEM165, ME2, DLG2, ZC3H4, KCNAB3, SRSF6, PHYHIP, DISP2, SLC66A3, DHCR7, FAM13C, TRABD2B, RHBDL3, C11orf96, PSEN2, PDGFD, PCNA, DHCR24, TMEM52, MT-CYB, MEGF11, HBEGF, SACK1D, LYSMD1, CEP85, SLC2A6, TBC1D22A, RNF213, RORA, PPM1H, PIK3CG, EBF2, LMO1, SLC4A4, NMI, FBXL2, MCM10, PPP1CB, NCAM1, EML2, SCN1A, ABHD18, FBXO5, YDJC, PLAUR, WDR46, AKR1D1, SYNGAP1, POU2F3, SELENBP1, MAP1S, RASGRP3, WDR75, ZBED2, NHS, FOSL1, PCYT1B, TGFBR2, MAPRE2, KNTC1, COL5A3, ST8SIA1, NDEL1, ARPC5L, COL8A1, SMOC2, DEGS2, MATN4, HIRA, SDC2, ACTMAP, NFKBID, CLK3, ADGRD1, TPPP3, CDC45, SOCS1, OIP5, COL3A1, RIGI, LARGE2, APBB1IP, SLX4, CACNA1C, NEK2, MCM2, MYSM1, SLC39A8, HNRNPA2B1, MTERF4, NPR3, SLC22A15, ENTPD6, PSD, COL2A1, BOK, RALGAPA2, AMBRA1, SLC49A3, KIF18B, APCDD1, RIBC1, CTSO, SRSF5, TAF7, CADM1, CHL1, ST3GAL6, LGI4, ABHD15, ASPM, SPRY2, ATP8B4, DDX50, FSAF1, DPT, RPL26, PTPN21, ARG2, PLSCR4, ACTRT3, ANTXR2, FBXO31, LEPROT, TET1, DUSP10, HTR3B, ZNF667, DDX60, YIPF3, CTIF, IL1A, LSM6, LFNG, UBE2H, CCDC69, MC1R, SPOUT1, ADAMTS4, NIM1K, BRPF3, RPRM, IL10RA, LRATD1, MAPK15, PGAM2, MEDAG, FOLR1, MEST, RUBCNL, RPS26, TGFA, MYB, PNP, B4GALT6, RTN4, ATP9A, ROM1, NKAIN1, PARP14, NIP7, SLC40A1, ELAC2, ALDH18A1, DCUN1D4, MTBP, CAPG, TMEM243, ZNF619, CTSS, HLA-DRA, SLC2A5, MGLL, SH2D4B, ST3GAL4, SLC28A1, NR6A1, TMEM163, PHLDB2, VEZF1, FDPS, CARF, SPDL1, RASD1, GPR180, DCX, ZNF275, PLAGL1, ITIH4, PPP1R3B, ATP1A2, SFXN1, WNT9A, ZBTB5, GAL3ST3, UPP1, DUSP11, TUBA1B, CIDEC, CENPT, MACROD1, RASA2, CDK18, BLTP2, EEF1B2, SPHK1, CEND1, ANTXR1, ITIH5, FAM107A, SPARC, NLK, SELENOP, RAB3IL1, CRABP2, IL2RG, ABLIM1, CKAP2, LMBRD2, B3GNT5, EI24, CRYAB, ASPRV1, LPCAT3, F12, NAA16, HBQ1, CDO1, GIP, RAB33B, ITFG2, PLCB1, RRAGD, SH3BGRL2, TLX2, MORC4, GTPBP1, CGAS, PLA2G6, CORO1A, CENPS, LRP3, CD300C, PSTK, SEC24D, FGFRL1, PTPRB, MMP23B, SHPRH, HSF4, TMEM9, RAB11FIP2, SLC5A10, NYX, MYO1B, RUSF1, URB2, S100A2, LBX2, ABHD3, ARVCF, DSG2, ZMIZ1, RASL11B, FAM110B, PKIA, TMEM44, PHKG2, RPS16, RTCA

Column: 41598_2024_78580_MOESM3_ESM.xlsx-Sheet1-GeneName
Genes (176): CALR3, FBLN5, NKAIN1, MYO1B, CCL11, MECOM, FAM167B, MYOC, CILP, OVOL1, LNPEP, PCDH17, PHLDB3, PALM2AKAP2, JCAD, CPXM2, PHLDB2, CCL2, MAP1A, COL1A1, CH25H, FCER1G, NXPH4, SHE, ABLIM3, LAMC3, ENKUR, S1PR5, TBC1D30, MMP15, ESAM, NCKAP1L, HLA-DRA, TMEM150C, SYNJ2, FSTL3, ADAMTS9, IFIT1, ADAMTS7, LCP1, LMO2, POSTN, CDC42EP2, FBLN2, CD93, FSCN1, LPCAT2, OLFML2A, ATRNL1, GPNMB, CCBE1, MMP2, CXCL14, TNFSF11, CDH5, S1PR3, UBE2L6, HSPA12A, CXCR4, NR2F1, ADGRL4, ZEB2, ATP2A3, NID1, DLL4, LRRC32, MFNG, PDGFB, ABCC9, PLAU, PARD3B, MATCAP1, RASSF2, PCDH19, MMP12, SEMA3E, CALCRL, LRP4, PYGB, PCSK1N, CLIP4, CTSS, KCTD12, PPP1R16B, IGFBP3, ANPEP, ITGA8, RPS6KA2, TMEM158, TMEM98, VEGFD, CD74, MS4A7, RASL12, PRAG1, FIBIN, ZBTB8A, RSPO3, THY1, PECAM1, CD34, MASP1, JPH4, MCAM, SH3BGRL2, MMP11, MRC1, MMP16, HES4, SEMA3G, RHCG, PLVAP, BMP2K, PLTP, GUCY1B1, EML2, PSMB8, ICAM2, CLMN, PDLIM1, MYL9, EMCN, NPY1R, SLC12A7, COL8A1, LIPA, LIMA1, ARHGEF26, FAM13C, CRISPLD1, ASTN2, PLEKHO1, LGALS1, VWF, NFATC4, STC2, EBF2, ARAP3, ST3GAL5, SHANK3, NOX4, C5AR1, CTPS1, ADAMTSL1, CNN1, PHACTR3, GPR137B, FABP5, PEAR1, CRABP1, HERC5, ARHGAP45, STC1, RBPMS, CHRDL2, ITGB4, LAMA5, PODNL1, COL4A2, SLC15A3, FUT8, FERMT3, AFAP1, DPT, GPR4, IGFBP2, C2, NECTIN1, KDR, SEMA3F, AIF1, GUCY1A1, GAL3ST4, COL18A1, COL5A3, ARHGAP25
